Paper: PMC11547081
Source: Rummagene, which extracts columns of genes from supplementary tables. Genes are given as human symbols even where the study used another organism, and not in the table's order.

Column: ijms-25-11551.nxml-Table_2-Genes
Genes (50): AGBL4 AKAP6 ARL13B ARSF ATP8B3 BAHD1 C12orf57 C3orf38 CACNA2D3 CAPG CCDC88C CHST7 CLIP1 CNKSR2 CSMD1 CUL2 CYBC1 DEAF1 DET1 DHX30 E2F8 FAAH2 FGF13 FMR1 FOXK1 GRIA2 GRIN3B GSTP1 KATNAL2 KCNC4 KCNK9 KIF13B KLHL5 MAGEC1 MANF NEO1 OBSL1 PTP4A1 RGS4 SCRN2 SLC22A24 SLC25A42 STK38 TAF7L TNRC18 USP24 USP9X VWA1 ZNF746 ZSCAN25
